Gene lists read by software from the paper's tables and supplementary files (Rummagene). Names were converted to human gene symbols, whatever the organism studied; row order is not kept.

Genes (252): ABCC4, ABRAXAS1, ACAD10, ACAD11, ACSBG2, ACTR1A, ADAM21, ADAMTS13, ADGRD1, ADK, AFG2A, AGAP1, AGBL4, AGPAT5, AHDC1, AKAP6, AMDHD1, ANKRD17, AP1B1, APBB2, APP, ARB2A, ARPC1B, ASGR1, ATG14, ATN1, ATP11A, ATP9A, BAZ2A, BCAS3, BDNF, BIN3, BNIP3, BTRC, C10orf53, CACNG7, CDC14A, CDH3, CEMIP, CEP290, CMC1, CNTN4, CNTNAP3B, COCH, COX19, COX7B2, CRYL1, CSMD1, CSMD3, CSTPP1, CT47B1, CTCF, CWF19L1, DCHS2, DDX55, DDX6, DENND1A, DGKB, DGKH, DIS3, DNAH12, DNAJC1, EBF2, EIF4G3, ELAVL2, ELF2, ENAH, EPB41L5, EXT1, EXTL2, EYS, EZH2, FARS2, FGD5, FHIT, FHL2, FOXN2, FOXN3, FOXP2, FRAS1, FXR1, GABRG3, GALNT14, GCN1, GGA3, GLI3, GLIS1, GPC5, GPR45, GPX5, GRB2, GRIA1, GRID2, GRIN2D, GXYLT1, HIBADH, HMBOX1, ILF3, INPP5K, IPCEF1, IQCF5, IRS1, ITGB6, ITGBL1, JMY, KATNIP, KCNH7, KCNT2, KIAA1549L, KLHL1, KLHL32, KMT2C, LAMB4, LARGE1, LDB2, LPP, LRRC4C, LRRTM4, LYRM1, MAN1A2, MAP3K4, MDGA2, MGAT4C, MLH1, MLXIPL, MRPS5, MSRB3, MYCT1, MYDGF, MYO5A, NCKIPSD, NEB, NECTIN3, NLGN1, NOL4, NOL4L, NOTO, NQO1, NR1H4, NTSR1, NUSAP1, OXNAD1, PACC1, PARVA, PCDH15, PCP4L1, PCSK2, PDS5A, PHF2, PHF20, PIK3IP1, PIP4K2C, PLAAT2, PLEKHA7, PLEKHM3, POFUT3, POLR3B, POU2F3, PPP2R5E, PPTC7, PRDM4, PRSS48, PTGR3, PTPRN2, PYY, QRICH1, RANBP17, RASGEF1B, RASSF8, RBBP4, RBFOX1, RBPMS, RFX3, RGL1, RGPD2, RGS6, RILPL2, RIN2, RNF217, ROBO2, RPS6KA6, SATB1, SCFD2, SCN7A, SERPINB5, SESTD1, SETD2, SH2B2, SH3BGRL, SH3RF1, SHB, SHISA9, SIGLEC8, SIRPB1, SKOR2, SLC24A3, SLC25A48, SLC44A5, SLC5A1, SLC9A3, SLC9C1, SMKR1, SNAPC3, SOX5, SPATS2, SPHKAP, SPTBN4, SRGAP1, STAT4, STPG2, STRN, SYNE1, SYNE2, TCF20, TEK, TENM2, TENT2, TFEB, THSD4, THUMPD1, TIAM2, TMBIM6, TMEM267, TMEM63A, TMEM67, TNPO2, TNR, TPRG1, TRPM3, TSPAN33, TSPAN5, TTC1, TTC29, UNC13C, USP34, UXS1, VAV3, VAX2, VPS35, VSTM5, WDR33, WDR64, XPR1, ZDHHC14, ZFPM2, ZNF107, ZNF236, ZNF502, ZNF521, ZNF536, ZNF829, ZUP1
Column: 41467_2020_15271_MOESM4_ESM.xlsx-deletions-Gene
Caption: total of 1171 de novo INDELs remained for analysis including single-base INDELs [572 insertions; 57**3**]  Supplementary Data 3

Genes (18): ANXA1, CATSPERE, CTSB, DENND4A, DNAH5, HACL1, ICA1, INCENP, ITSN1, MAP10, MELK, PBX1, PDGFC, RAB2A, RABEP2, SYNGR1, WDFY4, ZNF644
Column: 41467_2020_15271_MOESM4_ESM.xlsx-complex-Gene
Caption: total of 1171 de novo INDELs remained for analysis including single-base INDELs [572 insertions; 57**3**]  Supplementary Data 3

Genes (16): DIRAS3, FAM50B, GRB10, IGF1R, IGF2R, INPP5F, L3MBTL1, MEST, NAP1L5, PEG10, PEG3, PLAGL1, RB1, SNURF, TRAPPC9, ZNF331
Column: 41467_2020_15271_MOESM15_ESM.xlsx-ICR_methylation-Unnamed_0; 41467_2020_15271_MOESM15_ESM.xlsx-ICR_methylation-Supplementary_Data_14_ICR_methylation_imprint_expression_and_miRNA_expression
Caption: to look for differences in ICR methylation and related imprinted gene expression (Supplementary Data **14**)  Supplementary Data 14

Genes (54): ANO1, ATP10A, BLCAP, CDKN1C, CMKLR2, COPG2, CPA4, DGCR6, DGCR6L, DLGAP2, DLK1, DLX5, DNMT1, FAM50B, GDAP1L1, GLIS3, GNAS, GRB10, IGF2, INPP5F, KCNK9, KCNQ1, L3MBTL1, LIN28B, LRRTM1, MAGEL2, MAGI2, MEST, NAA60, NAP1L5, NDN, NLRP2, NNAT, NTM, OSBPL5, PEG10, PHLDA2, PLAGL1, PPP1R9A, RB1, RTL1, SGCE, SLC22A3, SLC67A1, SNRPN, SNURF, TFPI2, TP73, UBE3A, ZC3H12C, ZDBF2, ZFAT, ZIM2, ZNF597
Column: 41467_2020_15271_MOESM15_ESM.xlsx-Imprint_expression-Gene
Caption: to look for differences in ICR methylation and related imprinted gene expression (Supplementary Data **14**)  Supplementary Data 14

Genes (306): ACP6, ACRV1, ADCY4, ADGRG3, ADH7, ADIPOR1, AIRIM, AKIP1, AKR1B10, ALDOA, ALOX12B, AMPD1, AMTN, ANKRD30B, AP4B1, APC2, APOBEC3B, APOBEC3F, AQP6, AREG, ARHGAP33, ARMC7, ARMS2, ARRDC3, ART1, ARV1, BARHL1, BATF, BBS10, BTN2A1, BTNL3, BUB3, C10orf88, C16orf46, C1orf52, C9orf43, CBX6, CCDC134, CCDC198, CCDC97, CCNA1, CCND1, CCNI2, CCR7, CCT8, CD274, CD300A, CELA2A, CES3, CGB1, CHST5, CILP2, CLDN23, CLK2, CMPK2, CNN1, CNOT7, COX7A2, COXFA4L3, CPN2, CREG1, CRIP2, CTRL, CWC25, CYB561, CYP4A11, DBNL, DCPH1, DCTN3, DEFB118, DHFR2, DKC1, DNASE1L1, DPF2, DPPA2, DTX3L, DUSP12, DYDC1, EEF1D, EIF2S3, EIF4A2, ELF3, EMC8, EN1, ETNK2, FAM171A2, FAM216A, FAM3A, FCRL3, FEZ1, FFAR2, FGB, FIGNL1, FKBP3, FLNA, FLYWCH2, FOXA3, FPGS, FSCN3, FTCD, FUT6, FXR2, GALE, GAREM2, GBP1, GCGR, GJC3, GLMN, GMFG, GNLY, GPKOW, GPR179, GPR27, GSDMB, GTF2H1, H3C8, H4C6, HEMGN, HIPK4, HMX1, HNRNPU, HSPA5, HSPH1, IFFO1, IGSF8, INHBC, IRF2BP2, ISCA1, ITPRIPL2, IVL, KCTD17, KGD4, KMT5A, KNOP1, KRT12, KRT25, KRTAP4-2, LAMP5, LEMD2, LLGL1, LMAN1L, LOXL1, LPAR4, LRRC47, LRRC8E, LYRM9, MAGEB3, MBD4, MCAM, MDH2, MEAF6, MED16, MNMIP1, MOG, MON1A, MPND, MS4A1, MS4A6A, MUC5AC, MYCBPAP, MYO1A, NAGPA, NAXD, NAXE, NBPF15, NCAPH2, NDOR1, NEU2, NGFR, NME5, NOB1, NPHS2, NR1I3, NR2E3, NSA2, NUDT19, NUDT7, NUMBL, NXF1, NXF3, OAF, OAS1, OAZ3, ODAD3, OR2M7, OR4F17, OR8S1, OXGR1, P3H1, PAGE2B, PAX9, PCDHB5, PDGFA, PDLIM2, PICK1, PIK3R2, PIM2, PIPOX, PLTP, POLG2, PPT1, PRDM14, PROM2, PRRG2, PRRT4, PRY2, PSG11, PSG3, PSG4, PSG6, PSG8, PTGR3, PTGS1, R3HDM4, RAB4A, RBBP9, RBP3, RDM1, RENBP, RHBG, RIBC2, RIT1, ROPN1, RPAIN, RPAP1, RPL34, RRP7A, RUNDC1, SARAF, SDSL, SEC23IP, SELPLG, SERF1A, SERPINB1, SH2D3A, SHD, SIGLEC6, SLC24A5, SLC35B2, SLC35F6, SLC37A4, SLC41A1, SLITRK5, SMIM23, SNTN, SPDYE3, SRR, SSR2, SULT1C2, SULT1C3, SYAP1, TAC3, TARM1, TBC1D13, TBKBP1, TCIM, THEM6, TM4SF5, TMEM169, TMEM175, TMEM234, TNFAIP6, TNFRSF9, TONSL, TPRG1L, TRIM39, TRIM49, TRMT6, TTC24, TUBB2B, TUBB6, TXNDC17, TYRO3, UBE2B, UCHL1, UGT2B28, ULBP1, UNC93B1, USHBP1, USP1, VCF1, WDR18, WEE1, WRAP73, ZDHHC16, ZIK1, ZMYND12, ZNF239, ZNF276, ZNF3, ZNF319, ZNF396, ZNF418, ZNF419, ZNF454, ZNF48, ZNF554, ZNF646, ZNF676, ZNF679, ZNF684, ZNF716, ZNF766, ZNF77, ZNF90, ZSWIM7
Column: 41467_2020_15271_MOESM6_ESM.xlsx-Sheet1-Supplementary_Data_5_Genes_with_high_and_low_mutational_burden
Caption: observed mutational load decreasing with increasing size, in genes up to 20 kb (Fig. **5**)  Supplementary Data 5

Genes (400): ACOXL, ACSS3, ADAM12, ADAMTS12, ADAMTS17, ADAMTS6, ADAMTSL1, ADARB2, ADCY2, ADGRB3, ADGRL2, ADGRL3, ADGRV1, ADK, AGBL1, AGMO, AKAP13, AKT3, ANKFN1, ANKRD44, ANO2, ANO3, ANO4, AOPEP, ARHGAP10, ARHGAP15, ARHGAP24, ARL15, ASIC2, ASTN2, ATP8A2, AUTS2, BACH2, BANK1, BBS9, BCAS3, BNC2, BRINP3, C8orf34, CACNA1C, CACNA1D, CACNA1E, CACNA2D1, CACNA2D3, CADM1, CADM2, CADPS, CADPS2, CALN1, CAMK1D, CAMKMT, CAMTA1, CCDC102B, CCDC171, CCDC178, CCDC91, CDC42BPA, CDH12, CDH13, CDH18, CDK14, CDKAL1, CELF2, CEP112, CFAP20DC, CFAP54, CHODL, CHRM3, CHRNA7, CLSTN2, CNBD1, CNTN4, CNTN5, CNTNAP2, COL21A1, COL22A1, COL23A1, COL24A1, COL25A1, COMMD10, CPNE4, CPQ, CRPPA, CSMD1, CSMD2, CTNNA2, CTNNA3, CTNND2, CUX1, DAB1, DACH2, DCC, DENND1A, DIAPH2, DIS3L2, DKK2, DLGAP1, DMD, DNM3, DNPEP, DOCK1, DOCK2, DOCK3, DOCK4, DPP10, DPYD, DSCAML1, DYM, DYNC1I1, EBF1, EDA, EHBP1, EIF2B5, EIF4G3, ENOX1, EPHA5, EPHA6, EPHB1, ERC1, ERC2, ESR1, EXOC4, FAF1, FAM135B, FAM13A, FAT3, FBN2, FBXL17, FBXL7, FER, FGF13, FGF7, FHIT, FHOD3, FIP1L1, FNDC3B, FOCAD, FOXN3, FRMD4A, FRMD4B, FSTL5, FUT8, GABRB1, GABRB3, GALNT13, GALNT18, GMDS, GNGT1, GPC5, GPC6, GPHN, GPM6A, GPR158, GRIK1, GRIK2, GRIK4, GRIN2A, GRM1, GRM7, GRM8, HBG2, HCN1, HDAC9, HECW1, HECW2, HPSE2, HS6ST2, HS6ST3, HTR2C, IL1RAPL1, INPP4B, ITPR1, KALRN, KAZN, KCNAB1, KCND2, KCNH1, KCNH5, KCNH8, KCNIP1, KCNIP4, KCNMA1, KCNQ1, KCNS3, KDM4C, KIAA0825, KIAA1217, KIF26B, KIRREL3, KLF12, LAMA2, LARGE1, LDB2, LHFPL3, LPP, LRBA, LRMDA, LRP1B, LRRC4C, LRRTM4, LSAMP, LTBP1, MACROD2, MAGI1, MAGI2, MALRD1, MAPK10, MAST4, MBD5, MDGA2, MECOM, MED13L, MID1, MKLN1, MLIP, MTUS2, MX2, MYO16, MYO1D, MYO3B, MYRIP, MYT1L, NAALADL2, NALCN, NALF1, NAV2, NAV3, NBEA, NECAP1, NEK11, NELL1, NFIA, NHS, NKAIN2, NLGN1, NOL4, NPAS3, NREP, NRG1, NRG3, NRXN1, NRXN3, NTM, NTRK2, NTRK3, NXPH1, OPCML, PALLD, PALM2AKAP2, PARD3, PARD3B, PARP1, PCDH11X, PCDH15, PCDH9, PCSK5, PDE1A, PDE1C, PDE4B, PDE4D, PDZD2, PHACTR1, PI16, PIK3C2G, PKHD1, PLCB1, PLCB4, PLCE1, PLCH1, PLD5, PLXDC2, POU6F2, PPFIA2, PPP1R9A, PPP2R2B, PPP3CA, PRDM16, PRKAG2, PRKCA, PRKCB, PRKCE, PRKCH, PRKG1, PRKN, PTH2R, PTK2, PTPRD, PTPRG, PTPRK, PTPRM, PTPRN2, PTPRT, PXDNL, RABGAP1L, RAD51B, RALYL, RAPGEF4, RARB, RASAL2, RBFOX1, RBFOX3, RBMS3, RELN, RERE, RGS7, RIMBP2, RIMS1, RIMS2, RNF150, RNGTT, ROBO1, ROBO2, ROR1, ROR2, RORA, RPH3A, RPS6KA2, RPTOR, RSRC1, RYR2, SAMD12, SDK1, SETBP1, SGCD, SGCZ, SHANK2, SHROOM3, SIPA1L1, SKAP2, SLC24A3, SLC25A21, SLC35F1, SLC44A5, SLC9A9, SLIT2, SMYD3, SND1, SORBS2, SORCS2, SORCS3, SOX5, SPOCK3, ST18, STAG1, STAG2, STARD13, STAU2, STK3, STK32B, STPG2, STX8, SUMF1, SYN3, SYNE1, SYNE2, TAFA1, TAFA2, TAFA5, TASP1, TBC1D22A, TCF4, TENM1, TENM2, TENM4, TEX11, THADA, THRB, THSD4, THSD7B, TLN2, TMC1, TMEM132D, TMEM232, TMPRSS3, TMTC2, TNIK, TPK1, TPRG1, TRDN, TRIO, TRPM3, TSHZ2, TTC28, UBE2E2, ULK4, UNC5C, UNC5D, UNC79, UPK3B, UVRAG, VPS13B, VWA8, WDR70, WWOX, XIRP2, ZBTB20, ZFPM2, ZNF385D, ZNF804A, ZNF804B
Column: 41467_2020_15271_MOESM6_ESM.xlsx-Sheet1-Unnamed_2
Caption: observed mutational load decreasing with increasing size, in genes up to 20 kb (Fig. **5**)  Supplementary Data 5

Genes (1364): AAK1, ABCB4, ABCC11, ABCC9, ABCD2, ABHD18, ABHD4, ABHD6, ABI3BP, ABLIM2, ABTB3, ACAD11, ACBD3, ACOXL, ACTR6, ADAD1, ADAM12, ADAM32, ADAMTS12, ADAMTS14, ADAMTS17, ADAMTS20, ADAMTS6, ADAMTSL3, ADCY1, ADCY10, ADCY2, ADCY4, ADD2, ADGRF3, ADGRG3, ADGRL2, ADGRL3, ADK, ADORA3, ADRA1A, AFF3, AGBL1, AGBL3, AGBL4, AGMO, AGPAT3, AHRR, AKAIN1, AKAP13, AKAP19, AKAP6, AKIP1, AKR1B15, AKR1C2, AKT3, ALDH1A2, ALDOA, ALK, ALMS1, ALPK2, AMMECR1, AMZ1, ANAPC5, ANK1, ANKDD1A, ANKFY1, ANKRD11, ANKRD24, ANKRD27, ANKRD30B, ANKRD44, ANKS1B, ANO2, ANO3, ANO4, ANP32B, AOPEP, APBB2, APLF, AQP6, ARHGAP10, ARHGAP15, ARHGAP20, ARHGAP24, ARHGAP25, ARHGAP29, ARHGAP5, ARID4B, ARID5B, ARIH2, ARL15, ARMC7, ARMH1, ARMS2, ARNT2, ARSB, ARV1, ARVCF, ASH1L, ASIC2, ASTN2, ATF2, ATG7, ATP10B, ATP2B2, ATP2B4, ATP5MC2, ATP5MF-PTCD1, ATP6V1B1, ATP9B, ATPAF1, ATRNL1, ATXN10, AUTS2, B4GALT6, BANK1, BBS10, BBS5, BBX, BCAS3, BCAS4, BCHE, BCL2, BCL2L1, BCR, BEND2, BICDL1, BLOC1S5, BLTP3A, BMP7, BRCA2, BRD3, BRI3, BRWD1, BSN, BTBD1, BTBD9, BTN2A1, BTNL8, BUB1B, C10orf67, C10orf71, C10orf90, C12orf56, C14orf39, C16orf46, C1orf141, C22orf39, C4orf51, C6orf89, C8A, CA10, CA2, CA3, CA5A, CABCOCO1, CABIN1, CACNA1C, CACNA1D, CACNA2D3, CACNB2, CADM1, CADM3, CADPS, CADPS2, CALCB, CALCR, CAMK2G, CAMK4, CAMKMT, CAMTA1, CAPN9, CAPRIN1, CAPSL, CARD10, CASD1, CASR, CAST, CATSPERG, CAV2, CBFA2T3, CBX6, CC2D2B, CCDC13, CCDC15, CCDC171, CCDC175, CCDC191, CCDC59, CCDC60, CCDC68, CCDC7, CCDC82, CCDC85A, CCDC91, CCNA1, CCNB3, CCND2, CCNG2, CCNI2, CCR3, CCR7, CCSER1, CCT8, CD163L1, CD2AP, CD5L, CDA, CDC42BPA, CDCA2, CDCP1, CDH11, CDH12, CDH18, CDH23, CDH4, CDK14, CDON, CDR2, CELA2A, CEMIP, CENPE, CENPI, CENPP, CEP112, CEP126, CEP135, CEP85, CERS3, CFAP299, CFAP43, CFAP47, CFAP54, CFAP61, CFAP70, CFHR2, CHCHD3, CHD2, CHKA, CHODL, CHRM3, CHRNA7, CHRNB2, CHSY1, CHSY3, CILP2, CIZ1, CLDN23, CLIC2, CLIC5, CLMP, CLSTN2, CLTCL1, CLYBL, CMIP, CNBD1, CNN1, CNOT7, CNTN4, CNTN5, CNTNAP2, CNTNAP4, CNTNAP5, CNTRL, COBL, COG4, COG5, COG6, COL19A1, COL23A1, COL25A1, COL5A2, COL6A6, COLEC12, COMMD1, COMMD10, CORIN, CORO2A, COX10, CPA5, CPED1, CPNE4, CPQ, CPXM2, CRACR2A, CRCP, CREB3L2, CREBRF, CRHR1, CRIM1, CRK, CRX, CRYGN, CSF2RA, CSGALNACT1, CSMD1, CSMD2, CSMD3, CSNK1D, CSNK2A2, CSRNP3, CTCF, CTNNA2, CTNNA3, CTNNBL1, CTNND2, CTRL, CTU1, CUBN, CWF19L1, CWH43, CYB561, CYP39A1, CYP3A4, CYP4F3, CYP4Z1, CYREN, DAAM1, DAB1, DACH2, DCAF6, DCAF8, DCAKD, DCC, DCDC1, DCDC2, DCHS2, DCLK1, DCPH1, DCT, DDX10, DDX19A, DDX60, DDX60L, DEFB118, DENND2C, DENND6A, DEPDC4, DGKB, DHX34, DHX57, DIAPH2, DIDO1, DIS3L2, DKK2, DLG2, DLGAP4, DMD, DMRT1, DNAAF6, DNAH14, DNAH6, DNAI4, DNER, DNM2, DNM3, DNMT3L, DOCK1, DOCK10, DOCK8, DOK5, DOK6, DOP1A, DPF2, DPP6, DPYSL2, DRC7, DRC8, DSC1, DSCAM, DSCAML1, DTD1, DTX3L, DYNC1I1, DYTN, DZIP1, DZIP3, E2F3, EBF1, EDA, EEF1E1, EFR3B, EGFLAM, EGLN3, EHD4, EHHADH, EIF2B5, EIF3H, EIF4G3, ELF2, EML6, EN1, ENOX1, ENTPD1, EPCIP, EPHA5, EPHA6, EPHB1, EPHB3, EPM2A, EPS8, ERAP1, ERBB4, ERCC6, ERGIC1, ERI1, ESR2, ESRRG, ETFA, ETNK2, ETV6, EXO1, EXOC4, EYS, F11R, F5, FAM114A1, FAM120C, FAM153A, FAM184A, FAM227B, FANCA, FANCC, FANK1, FAP, FAT3, FBXL2, FBXL7, FBXO25, FBXW7, FER, FGF13, FGF14, FGF7, FGGY, FHIT, FHOD3, FIGNL1, FILIP1, FIP1L1, FKTN, FLNA, FMN1, FMO4, FMR1, FNDC3A, FNIP1, FOXN3, FPGS, FPGT-TNNI3K, FRMD3, FRMD4A, FRMD6, FRMPD4, FSTL5, FTCD, GABBR2, GABRA2, GABRB1, GABRG3, GABRR1, GALE, GALK2, GALNT10, GALNT12, GALNT13, GALNT14, GALNT9, GALNTL6, GAPVD1, GAREM2, GARIN2, GARNL3, GASK1B, GBE1, GCGR, GCK, GHR, GID4, GIPC2, GLT1D1, GLYATL1, GMPR, GNAL, GNG4, GOLGA3, GOLGA4, GOLPH3, GPC5, GPD2, GPM6A, GPR179, GPRC6A, GPRIN3, GRIA1, GRIA2, GRIA3, GRID2, GRIK1, GRIK2, GRIK4, GRIN1, GRIN2A, GRIN2B, GRIPAP1, GRK6, GRM5, GRM8, GRXCR1, GSDMB, GSG1L, GSPT1, GSTM2, GTF2F2, GTF2H3, GXYLT2, HAVCR2, HBE1, HBG2, HCLS1, HCRTR2, HDAC2, HDAC9, HECW1, HECW2, HELQ, HEMGN, HHAT, HHIPL1, HHLA1, HIKESHI, HIRA, HNRNPC, HOXA10, HOXA3, HOXA6, HOXA7, HPSE, HPSE2, HS3ST1, HS3ST4, HS3ST5, HS6ST2, HS6ST3, HSD17B11, HSPB8, HUNK, HYDIN, IARS2, IDH3A, IFT81, IGF2BP3, IGSF1, IGSF9B, IL15, IL18, IL1RAP, IL1RAPL2, IL31RA, IL7, IMMP2L, INPP4B, INPP5K, INSC, INSR, INVS, IPCEF1, IQCH, IQCJ-SCHIP1, IRAG1, IRAG2, ISCA1, ITFG1, ITGB1, ITK, ITPK1, ITPR2, IVL, IWS1, JADE2, JAK2, JAKMIP1, JAKMIP3, JPH1, JRKL, KALRN, KATNBL1, KAZN, KCNAB1, KCNB2, KCNC1, KCNC2, KCNH5, KCNH8, KCNIP4, KCNJ12, KCNJ6, KCNK5, KCNK9, KCNMB2, KCNQ3, KCNS3, KCNU1, KCTD16, KCTD17, KCTD7, KCTD8, KDM6A, KHDRBS3, KIAA0825, KIAA1217, KIAA1328, KIAA1549L, KIAA1755, KIF11, KIF27, KIFC3, KIRREL3, KIT, KLC4, KLF12, KLF7, KLHL1, KLHL20, KLHL4, KMO, KMT2A, KMT2C, KNOP1, KPNA6, L3MBTL3, LAMA1, LAMA5, LAMP5, LCA5L, LCORL, LDLRAD4, LETM1, LGALS8, LGR5, LHFPL3, LHFPL6, LINGO2, LIPA, LIPG, LIPH, LLGL1, LMBRD1, LMNTD1, LMO1, LOXL1, LPA, LPAR3, LPP, LRAT, LRFN2, LRFN5, LRMDA, LRP11, LRP1B, LRRC1, LRRC47, LRRC4C, LRRC7, LRRC8E, LRRIQ1, LRRK1, LRRTM3, LRRTM4, LSAMP, LTBP1, LTBP2, LYST, LZTFL1, MACROD1, MACROD2, MAGI1, MAGI2, MALRD1, MAML3, MAN1C1, MAP4, MAPK10, MAPRE3, MAST4, MATCAP2, MATR3, MBNL2, MBOAT2, MCAM, MCF2L2, MCM8, MCTP2, MDGA1, MDH2, MEAF6, MECOM, MECR, MED13L, MED16, MEF2A, MEF2D, MEI1, METAP1D, MFN2, MFSD1, MGST1, MIA2, MICAL3, MID1, MIDEAS, MINDY2, MKLN1, MLH1, MLIP, MNAT1, MNMIP1, MORF4L1, MORN1, MOV10L1, MOXD1, MRC1, MRPL23, MRPS22, MRTFA, MRTFB, MS4A6A, MSI2, MSR1, MTA1, MTA3, MTAP, MTHFD1L, MTHFD2L, MTHFSD, MTMR3, MTMR7, MTSS1, MTUS2, MUC19, MUC5AC, MX2, MXRA5, MYBL1, MYCBPAP, MYO18B, MYO1A, MYO3A, MYO3B, MYO5B, MYO9A, MYRIP, MYT1L, NAA11, NAALADL2, NALF1, NAV3, NBAS, NBEA, NBPF10, NCKAP5, NCOA4, NCOA6, NDOR1, NDST3, NDUFB8, NECTIN3, NEDD9, NEGR1, NEK1, NEK10, NEK5, NEK6, NELL1, NEO1, NETO1, NF1, NFASC, NFATC3, NFYC, NGEF, NHS, NID1, NIN, NKAIN2, NKAIN3, NLGN1, NLRP1, NLRP13, NLRP4, NMBR, NME5, NME7, NMNAT2, NOL4, NPAS3, NPHP3, NPHS2, NR1I3, NR2C1, NR3C1, NR5A2, NRBF2, NRG3, NRG4, NRXN1, NRXN2, NRXN3, NSD2, NTM, NTRK2, NTRK3, NUAK1, NUBPL, NUDCD1, NUMB, NUMBL, NVL, NWD2, NXN, NYAP2, OAZ3, OBSCN, OCA2, ODAD3, OLA1, OPCML, OPHN1, OPN3, OPRD1, OPRM1, OR12D3, OR2F1, OR5V1, OSBP2, OSTF1, OTOF, OTUD7A, OXGR1, OXR1, P3H1, PACRG, PACS1, PACS2, PAK6, PALLD, PALM2AKAP2, PAPPA, PARD3B, PARG, PARP1, PATJ, PATL2, PAX5, PAXIP1, PCBP3, PCDH11X, PCDH11Y, PCDH15, PCDH9, PCMTD2, PCSK1, PCSK2, PCSK7, PDCD6, PDE1A, PDE1C, PDE4B, PDE4D, PDE7B, PDGFA, PDLIM2, PDSS2, PELI2, PGAP4, PGCKA1, PGM5, PHACTR1, PHACTR2, PHF8, PHGDH, PHKB, PI16, PIGN, PIK3C3, PILRB, PIM2, PIP4K2A, PIP5K1B, PISD, PITPNC1, PKHD1L1, PKNOX2, PLBD1, PLCB1, PLCE1, PLCG2, PLCH1, PLCL1, PLCXD2, PLEC, PLEKHA4, PLEKHB2, PLEKHH2, PLSCR2, PLSCR4, PMEPA1, POC1A, POLE, PPFIBP1, PPFIBP2, PPM1H, PPP1R2, PPP1R21, PPP1R9A, PPP2R2B, PPP2R3C, PPP3CA, PRCP, PRDM14, PRDM16, PRDM5, PRELID2, PREP, PRKACB, PRKCA, PRKCB, PRKCE, PRKCH, PRKCZ, PRKD1, PRKG1, PRKN, PRKX, PROM2, PROX1, PRPF18, PRR4, PRUNE2, PSG1, PSG3, PSG4, PSG8, PSTPIP1, PTCD1, PTGR3, PTGS1, PTH2R, PTPRA, PTPRD, PTPRG, PTPRK, PTPRM, PTPRN2, PTPRR, PTPRT, PTPRZ1, PTS, PXDN, PXDNL, PYHIN1, QTGAL, QTMAN, QTRT2, R3HDM4, RAB2A, RAB31, RAB3C, RAB3GAP2, RAB7A, RABGAP1L, RABGEF1, RACGAP1, RAE1, RAI14, RALA, RALGPS1, RALYL, RANBP17, RANBP2, RAP1GAP, RAPGEF1, RAPGEF4, RAPGEF6, RASA1, RASGRP1, RASGRP3, RBFOX1, RBFOX3, RBL1, RBM20, RBM6, RBMS3, RBP3, RCOR1, RDX, REV1, RFTN1, RFX3, RGS6, RGS8, RGS9, RHBDD1, RHBG, RHOBTB1, RHOH, RIMBP2, RIMS2, RIMS3, RLF, RNF128, RNF149, RNF150, RNF152, RNF180, RNF208, RNF24, ROBO1, ROBO2, ROCK2, ROR1, RORA, RPAIN, RPS6KA2, RPTOR, RRP7A, RSRC1, RTEL1, RTTN, RUNDC3B, RXFP1, SAMD13, SAMD3, SARAF, SBF2, SCAPER, SCARA5, SCG3, SCMH1, SCUBE1, SCUBE3, SDK2, SDSL, SEC23IP, SEC24D, SEC31B, SEC63, SEL1L2, SELENOI, SELPLG, SEMA3A, SEMA5A, SEMA6D, SENP7, SERPINB1, SESN1, SEZ6L, SEZ6L2, SFSWAP, SGCD, SGCZ, SH3BP4, SH3GL2, SH3KBP1, SH3PXD2A, SH3RF3, SH3TC2, SHANK2, SHOC2, SHROOM3, SIL1, SIPA1L1, SLAMF1, SLC16A7, SLC22A10, SLC22A25, SLC24A2, SLC25A12, SLC25A18, SLC25A48, SLC26A7, SLC27A2, SLC27A6, SLC2A13, SLC2A9, SLC30A5, SLC30A8, SLC35F1, SLC35F2, SLC35F3, SLC36A3, SLC38A12, SLC39A8, SLC44A3, SLC4A10, SLC5A1, SLCO1B3, SLCO5A1, SMAD6, SMAP1, SMARCAD1, SMG1, SMG6, SMIM12, SMIM23, SMYD3, SNAI3, SNAP91, SNCAIP, SNRPN, SNTG1, SNTG2, SNTN, SNX27, SNX29, SNX30, SORBS2, SORCS3, SORD, SOS2, SOX5, SOX6, SPAG16, SPAG6, SPATA16, SPATA22, SPATA6, SPHKAP, SPMIP4, SPOCK1, SPOCK3, SPON2, SPOPL, SPTBN4, SPTSSB, SRFBP1, SRGAP1, SRGAP3, SRRM4, SS18, SSBP3, ST18, ST3GAL3, ST3GAL4, STAG1, STAG2, STAU2, STEAP1B, STIL, STK3, STK31, STK32A, STPG2, STRADB, STX8, STXBP5L, STXBP6, SUCLG2, SUGCT, SUPT20H, SUPT3H, SUSD1, SV2B, SVOP, SYAP1, SYCP2, SYN3, SYNE1, SYNPO2, SYNPR, SYT2, SYT6, TAC3, TACC2, TAF2, TAFA1, TANK, TARBP1, TARM1, TAS2R14, TBC1D22A, TBC1D30, TBC1D3G, TBC1D3H, TBC1D5, TBCA, TBCD, TCF20, TCF4, TDRD5, TDRKH, TEC, TENM2, TENM4, TENT5A, TEX11, TEX9, TFAP2D, TFEC, TG, TGFBR3, THSD7B, TIGIT, TIMM23B, TLK2, TLL2, TLN2, TM4SF18, TM4SF5, TMEM132B, TMEM132D, TMEM169, TMEM192, TMEM232, TMEM26, TMOD3, TMPRSS11A, TMPRSS11F, TMPRSS3, TMTC2, TNFRSF6B, TONSL, TOR1AIP2, TP63, TPK1, TPRG1, TPRG1L, TPST1, TPX2, TRAK1, TRAK2, TRDN, TRHDE, TRIM29, TRIM4, TRIM71, TRIO, TRMT6, TRPC1, TRPC5, TRPM3, TRPM8, TSHZ2, TSNARE1, TTC34, TTC39C, TTC6, TTLL1, TTLL11, TTN, TUBA1C, TUBB2B, TUBB6, TUBD1, TULP3, TUSC3, TYW1, UBAC2, UBAP2, UBE2B, UBE2E2, UBE2O, UBR3, UBR5, UCK2, UGT1A10, UGT1A3, UGT1A4, UGT1A5, UGT1A6, UGT1A7, UGT1A8, UGT1A9, UGT3A2, UHRF1, ULBP1, ULK4, UNC13C, UNC5D, UPK2, UQCC1, USH2A, USP18, USP30, USP31, USP32, USP34, USP50, USP54, USP7, UTY, VAV2, VAX2, VN1R4, VPS13B, VPS13C, VPS13D, VPS41, VPS45, VPS8, VWA8, VWC2, VWF, WAC, WBP1L, WDFY3, WDFY4, WDR18, WDR25, WDR35, WDR62, WDR7, WDR72, WDR91, WNK3, WWOX, WWP2, XG, XRN2, ZBTB38, ZBTB7C, ZBTB8A, ZC2HC1B, ZC3H7B, ZCCHC2, ZDHHC11, ZDHHC14, ZFHX2, ZFP91, ZHX2, ZIK1, ZIM2, ZMAT1, ZMYM2, ZMYND12, ZNF143, ZNF276, ZNF280D, ZNF285, ZNF331, ZNF333, ZNF343, ZNF365, ZNF385B, ZNF385D, ZNF407, ZNF418, ZNF419, ZNF48, ZNF490, ZNF493, ZNF506, ZNF544, ZNF565, ZNF585B, ZNF587, ZNF646, ZNF658, ZNF679, ZNF704, ZNF705G, ZNF711, ZNF77, ZNF783, ZNF829, ZNF91, ZSWIM5, ZSWIM6
Column: 41467_2020_15271_MOESM5_ESM.xlsx-MShef4_standard_mutated_FPKM-Probe
Caption: Across all subclones, we detected 5695 de novo SNVs in **4**  Supplementary Data 4

Paper: PMC7089967 (part 3 of 6)
